Source: Rummagene, which extracts columns of genes from supplementary tables. Genes are given as human symbols even where the study used another organism, and not in the table's order.

Genes (10): ZP3, NCF1, MDH2, ELN, YWHAG, HSPB1, FKBP6, PTPN12, DNAJC30, POR
Column: medi-102-e34852.nxml--Morbid_genes
Caption: of the Williams-Beuren syndrome critical region, a 1.55 to 1.83 Mb region that encompasses **2**  Morbid genes in the region of 7q11.23 and the associated diseasesELNFKBP6DNAJC30NCF1PORMDH2HSPB1YWHAGZP3PTPN12

Paper: PMC10615468
